Paper: PMC10055521
Gene lists read by software from the paper's tables and supplementary files (Rummagene). Names were converted to human gene symbols, whatever the organism studied; row order is not kept.

Column: nihpp-rs2070975v1.nxml--Unnamed_1
Genes (5): MVK, TNFRSF1A, PSTPIP1, NLRP3, MEFV
